Paper: PMC8016981
Source: Rummagene, which extracts columns of genes from supplementary tables. Genes are given as human symbols even where the study used another organism, and not in the table's order.

Column: 41419_2021_Article_3625.nxml--Reader
Caption: family proteins are involved in almost every aspect of tumorigenesis and cancer progression (Table **3**)  List of the roles of YTH family proteins in different cancersYTHDF1YTHDF3YTHDF2YTHDC2YTHDC1
Genes (5): YTHDC2 YTHDF1 YTHDF2 YTHDC1 YTHDF3
